Paper: PMC12423163
Source: Rummagene, which extracts columns of genes from supplementary tables. Genes are given as human symbols even where the study used another organism, and not in the table's order.

Column: 11912_2025_Article_1699.nxml-Table_1-Gene_Name
Genes (15): ACD, CTC1, DKC1, NAF1, NHP2, NOP10, PARN, POT1, RPA1, RTEL1, STN1, TERT, TINF2, WRAP53, ZCCHC8
